Paper: PMC8818750
Gene lists read by software from the paper's tables and supplementary files (Rummagene). Names were converted to human gene symbols, whatever the organism studied; row order is not kept.

Column: fonc-11-790912.nxml--Substrate
Caption: . Next, we identified 13 proteins as substrates of FBXO22 ubiquitination and degradation ( **Table 1**)  Target substrates for FBXO22 degradationKDM4AKDM4Bp53P21 (CDKN1A)KLF4LKB1 (STK11)BSGBACH1PTENSNAI1HDM2BAG3PHLPP1
Genes (9): BACH1, BAG3, BSG, KDM4A, KDM4B, KLF4, PHLPP1, PTEN, SNAI1
